Paper: PMC12441806
Gene lists read by software from the paper's tables and supplementary files (Rummagene). Names were converted to human gene symbols, whatever the organism studied; row order is not kept.

Column: ALZ-21-e70597-s003.pdf-0-ACACA
Genes (18): ACOX1, ADRB3, AEBP1, AKT1, AKT2, AKT3, ANG, ARAF, BCL2L1, BRAF, CAP1, CBL, CEBPA, CEBPB, DOK1, DOK2, DOK3, DUSP14

Column: ALZ-21-e70597-s003.pdf-0-EIF2B1
Genes (18): EIF4EBP1, ERCC1, FASN, FBP1, FOS, FRS2, FRS3, G6PC1, GAB1, GCK, GPD1, GRB2, GSK3A, GSK3B, HK2, HRAS, IGF1R, IGF2

Column: ALZ-21-e70597-s003.pdf-0-IGFBP1
Genes (18): INS, INSL3, INSR, IRS1, IRS2, IRS4, JUN, KRAS, LDLR, LEP, MAP2K1, MAPK1, MTOR, NCK1, NOS2, NPY, PCK2, PDPK1

Column: ALZ-21-e70597-s003.pdf-0-PIK3CA
Genes (18): PIK3R1, PIK3R2, PKM, PPARG, PPP1CA, PRKCG, PRKCI, PRKCZ, PRL, PTPN1, PTPRF, RAF1, RETN, RPS6KA1, RRAS, RRAS2, SERPINE1, SHC1

Column: ALZ-21-e70597-s003.pdf-0-SLC2A1
Genes (12): ACTB, B2M, GAPDH, HPRT1, RPLP0, SLC2A4, SORBS1, SOS1, SREBF1, TG, UCP1, VEGFA
